Source: Rummagene, which extracts columns of genes from supplementary tables. Genes are given as human symbols even where the study used another organism, and not in the table's order.

Genes (31): ANGPT1, ANGPT2, CXCL12, CXCL8, CXCR4, DLL4, EFNB1, EFNB2, EPHB2, FGF1, FGF2, FLT1, GAPDH, HIF1A, KDR, MMP2, MMP9, NOTCH1, NOTCH4, NRP2, PDGFB, PDGFRB, PGF, TEK, TGFB1, TGFBR1, TGFBR2, TIMP1, TIMP2, VEGFA, VEGFC
Column: 11060_2016_2269_MOESM1_ESM.docx-0-Gene_symbol
Caption: Supplementary material 1 (DOCX 29 KB)

Paper: PMC5258811
